Paper: PMC9175084
Source: Rummagene, which extracts columns of genes from supplementary tables. Genes are given as human symbols even where the study used another organism, and not in the table's order.

Column: CHIVR-19-434.nxml--Unnamed_0
Caption: **4**  Changes in parameters of plasma samples between TDF, TAF and ABC after 48 weeks of treatment. Data are presented as median and quartiles (percentiles of 25% and 75%) and were compared using the Wilcoxon rank test. Statistical significance was considered for p <0.05. p: 48 weeks vs baseline; p1: TDF vs TAF (48 weeks vs baseline); p2: TDF vs ABC (48 weeks vs baseline); p3: TAF vs ABC (48 weeks vs baseline)VariableMedian (Q1, Q3)CaP25 OH Vit. DCD4CD8CD4/CD8 ratioCholesterolTriglyceridesCTXP1NPOCTRAPPTHDKK1OPGOPNSOSTRANKLOPG/RANKL
Genes (12): CYP27A1, CD4, PTH, SPP1, BGLAP, TNFSF11, CD8A, TNFRSF11B, OCA2, SOST, DKK1, TRAP
